Paper: PMC10140717
Source: Rummagene, which extracts columns of genes from supplementary tables. Genes are given as human symbols even where the study used another organism, and not in the table's order.

Column: 170_2023_Article_11368.nxml--Cj
Caption: (Aj and Bj) and (Ci and Di) as defined in Table 1 and Table **2**  Control points of surface BC0C1C2C3C4C5C6C7C8C9C10C11
Genes (8): C6, C7, C3, C12orf57, C2, C9, C4A, C5
